Paper: PMC7204400
Source: Rummagene, which extracts columns of genes from supplementary tables. Genes are given as human symbols even where the study used another organism, and not in the table's order.

Column: Data_Sheet_1.xlsx-Supplementary_Table_1-Supplementary_Table_1_The_top_results_of_the_LTL_meta-analysis_p-value_3_02x10-4; fgene-11-00337.nxml--Unnamed_1
Caption: the meta-analysis (p-value < 3.02 × 10–4) are available in Table 4 and in **Supplementary Table 1**  Click here for additional data file
Genes (49): C4orf50, CENPA, CLEC4C, COA5, COL8A1, DOCK3, DRC3, DYNC2H1, DZANK1, ELAC2, EPPK1, FTCD, GPN1, GREB1, HSD17B4, IFIT3, LATS2, LBR, LDLR, LONRF1, LRP2, LRRC34, MARK1, MGA, MTG2, MYNN, PADI4, PDZD2, PIEZO1, PIF1, PYGL, RAPGEF6, RBM5, REXO2, RFWD3, RPL8, SF3B5, SLC28A1, SLC35G2, SLC4A1AP, SPATA31H1, STXBP5L, TRIM27, TRIM5, TUB, UTP6, VNN2, ZFPM1, ZKSCAN4

Column: Data_Sheet_1.xlsx-Supplementary_Table_2-Supplementary_Table_2_Look-up_in_the_meta-analysis_results_of_variants_in_loci_identified_by_previous_European_ancestry_GWAS
Caption: the meta-analysis (p-value < 3.02 × 10–4) are available in Table 4 and in **Supplementary Table 1**  Click here for additional data file
Genes (11): ACYP2, CTC1, DCAF4, MYNN, NAF1, PXK, STN1, TERT, ZBTB46, ZNF208, ZNF676

Column: fgene-11-00337.nxml--Gene
Caption: The top results of the meta-analysis (p-value < 3.02 × 10–4) are available in **Table 4**  Suggestive findings of the meta-analysis (p-value ≤ 3.02 × 10–4)GeneRPL8LATS2ZFPM1MGAVNN2RAPGEF6SF3B5ZKSCAN4noneDOCK3LDLRTUBSLC35G2COL8A1LRRC48RFWD3SLC28A1MTG2GPN1MARK1PIF1CLEC4CRTEL1, RTEL1-TNFRSF6BCENPATRIM27PIEZO1EPPK1FTCDMYNNSTXBP5LHSD17B4IFIT3SLC4A1APUTP6GREB1LRP2LONRF1C2orf16REXO2PYGLLRRC34DYNC2H1COA5MTA3, OXER1PADI4DZANK1RBM5LBRELAC2C4orf50PDZD2TRIM5ACY1, ABHD14A- ACY1
Genes (7): ACAT1, ATM, BTN3A1, C11orf65, EXPH5, NPAT, POGLUT3
